Source: Rummagene, which extracts columns of genes from supplementary tables. Genes are given as human symbols even where the study used another organism, and not in the table's order.

Genes (443): DSG2, SCFD2, DIRAS3, GATA2, STK35, PTP4A3, BMP6, PCLO, USP54, RBMS1, NOL4L, KALRN, THBS2, PI15, RNF152, KITLG, NRAS, SERTAD2, FNBP1L, PSIP1, G6PD, MEF2C, LEPR, TMEM88, CLSTN2, CD82, ADGRL4, BMPR1B, ASB3, TPM1, FMNL3, MYO1B, TNFRSF12A, POMZP3, RIPOR2, OR2F1, MARCHF6, KCNAB1, UBL4B, CHRNB1, TRIAP1, ELMO1, PLCG1, ANKRD53, PPFIBP1, POLG, PPTC7, VIPR2, MBD1, TSC2, FADS1, ZNF358, UBE2L6, TAL1, CHIC2, ADCYAP1R1, HEXD, POLE2, MRAP2, CYP4X1, IRF4, P2RY13, PAPPA, ZNF385B, LY6E, TXNIP, NRN1, DDA1, TMEM45A, PPP1CB, AGO1, TMEM123, MLX, ITGB8, SUFU, VIPR1, USP18, TIMP1, TSHZ2, RAI2, DCBLD1, SF3B3, ITGB1, DAB2IP, AKAP13, ACSS1, CSGALNACT1, UIMC1, NMUR1, RASIP1, SLC29A2, ISM1, TFB1M, LOXL2, CTIF, HOXA3, LTBP3, GALT, GAB2, TOM1L2, HMGN1, ANO3, GMFG, HOXC8, CDAN1, SZT2, CCL27, GABPB2, FSTL3, GPC4, CD47, PCDHGA7, SCML2, IKZF4, DKK2, PRSS35, LRP6, TACC1, PWWP3B, HNRNPM, CGAS, CA12, PTPRM, ACR, ADGRG1, BLCAP, IL13RA2, LXN, RANBP3L, ZNF346, CCS, PNPO, RHOU, GDF2, GABRB2, STK32A, SQOR, LRRC70, PLA2G6, FNDC9, CLSTN1, BTNL9, STEAP3, GIPR, ACSM3, LGI4, MIIP, IL1RAP, MMP9, DENND2A, NECAB1, TRMT5, STK17A, DPY19L3, ABCC9, PKNOX2, TXLNA, WNT4, STAT4, KIAA1143, RGL3, ARSJ, LHX6, ENC1, SLC7A4, INTS1, AKAP11, ZNF274, SNX21, RDH10, WWC3, NOSTRIN, CFAP97, CCL8, SCAMP5, KRTAP5-7, FADS2, SLC25A22, INTS3, HIF1A, PKP4, CFDP1, PPM1G, ZNF850, DIPK2B, F2RL1, PSME1, WASF3, ZNF154, TBC1D24, EDEM1, MYL12B, NIF3L1, SELP, MBNL3, PGPEP1, MAP3K5, PLA2G5, P2RY14, CPSF1, STEAP4, PALM2AKAP2, TRAPPC10, ACTR3, CAMK2N1, COL15A1, RO60, LEP, SPOCK1, CCDC102B, CYP4F22, SP2, ATP2B1, VPS35, EMP3, RHOBTB1, NHERF2, IFITM1, MPDZ, LMNA, TUBA8, FLT1, PAG1, SEPTIN10, HNRNPH3, STKLD1, NUP188, ALKBH5, PSTPIP1, CYTH2, CSNK1G3, EMP1, PLCXD3, TMEM120B, PKP2, ST3GAL2, APBB3, CLCN4, JAKMIP2, ETNK2, SMOC1, KIAA0040, SLC4A7, DCTD, DLAT, FKBP11, AKAP12, TOB2, ANXA2, CILP, HOXA2, SLAMF6, ARHGAP31, JAM3, POLR2A, P4HA3, ADPRHL1, BCL9, CLEC3B, ATG4D, UGCG, MYL12A, AFAP1L1, VLDLR, SYNE1, ENPP2, CACNA1A, PPARGC1A, DIP2C, ARHGEF7, IQSEC2, NIPA2, KCNG4, BGN, HOXC9, ABCC2, CCND3, ZDHHC18, CTSC, PKD1L2, FGFR1, RAPGEF5, TMC7, EFNB1, PON3, PRAG1, SGTB, EPOR, ZSCAN2, CUL9, CA4, DDIT4L, CDH2, TNS2, MAN2C1, OSR2, DSC2, SLC38A3, KHDRBS1, TSKU, ANXA3, KLRG1, ERLIN1, HERC2, ADAMTS12, FURIN, RPSA, SLC38A2, ADH4, LRRC3, KCNA2, OAS3, PTDSS1, SULT1C4, STK24, ART4, PXDN, ALDH1B1, CLEC16A, QSER1, FAM117B, PDE8A, CYP2R1, AK5, PACS2, IVNS1ABP, SEC11C, INPPL1, ISCA1, CYP2E1, RFLNB, SHC3, PCGF2, SLC22A3, MMRN1, LAP3, KLHL4, VIT, TUBB6, ROBO3, ITPKB, SPRYD4, LMOD2, FLT4, PICK1, NEK7, CDC42, PHF21B, CD300LG, MASP1, IFI16, CALCOCO2, RAB27B, DDIT4, TSLP, PCSK1, CNOT8, NCK2, GHDC, B9D1, CYP4B1, LIMK2, PACRG, CCND1, ATP6V0D2, CHI3L1, OSBPL8, GUCY1B1, INHBB, ABCD1, PLEKHG1, LBH, RAB4B, EMCN, TNFRSF21, DVL3, HSD11B2, RAPGEF4, FGFBP2, TAF8, CSE1L, FITM2, IRX1, LAMB2, ARHGEF25, TRIM2, SLC50A1, SERINC3, SRPX, PTPRK, HACD3, ST6GALNAC3, RNF128, HTR1A, GPR63, MFGE8, AGPAT5, C1QTNF7, TMEM26, IDUA, GOLGA8B, SIPA1, CLINT1, APBB2, PLEKHA7, MAP3K11, AMIGO2, G3BP2, CCL13, ECM1, TIMCC, NOX4, KRTAP19-5, SIRPB2, GRM2, IL6ST, MCAT, THBS1, LTBP1, RAMP2, ADA, CTSL, MUC16, TAS2R14, GSN, PPP3CA, PRR5L, TXNRD2, GBA2, USP1, NOTCH3, F13A1, TET1, RP1, HSPA12B, MME, AMD1, AGRN, RAB11B, GREM2, IFITM3, ADGRF5, CYP4Z1
Column: pone.0167337.s004.xlsx-S3_Table-CLUSTER-Symbol
Caption: that illustrates these patterns. Complete gene lists for the cluster analysis are given in **S3 Table**  Lists of the 460 transcripts used for cluster analysis in Fig 3.Genes exhibiting significant Depot × [Dex] interaction (p < 0.05) were used for this cluster analysis. Cluster and sub-cluster numbers as well as LME results and expression values are given for each gene [Data are the mean of the expression values (linearized scale) for the 3 paired samples of Om and Abdsc from the microarray analysis].(XLSX)  Click here for additional data file

Paper: PMC5179014
